Paper: PMC3872271
Source: Rummagene, which extracts columns of genes from supplementary tables. Genes are given as human symbols even where the study used another organism, and not in the table's order.

Column: ott-7-023.nxml--Symbol
Genes (9): GNAI2 HNRNPA1 HNRNPA2B1 HNRNPC HNRNPD MSI1 PURB VDAC1 VDAC2
